Paper: PMC8766840
Source: Rummagene, which extracts columns of genes from supplementary tables. Genes are given as human symbols even where the study used another organism, and not in the table's order.

Column: fimmu-12-771136.nxml--No
Caption: every metabolite, where the detailed information of fragments used to identify was shown in **Table 2**  Distinct metabolites identified in serum samplesS1S2S3S4S5S6S7S8S9S10S11S12S13S14S15S16S17S18S19S20S21S22S23S24S25S26
Genes (14): PSMD1, RPS13, RPS15, RPS16, RPS17, RPS18, RPS19, RPS20, RPS21, RPS23, RPS24, RPS25, RPS26, RPS5
